Source: Rummagene, which extracts columns of genes from supplementary tables. Genes are given as human symbols even where the study used another organism, and not in the table's order.

Genes (1638): ADNP, ADNP2, AEBP2, AFF1, AFF2, AFF3, AFF4, AHCTF1, AHR, AHRR, AIRE, AKNA, ALX1, ALX3, ALX4, ANHX, ANKRD30A, AR, ARGFX, ARID1A, ARID1B, ARID2, ARID3A, ARID3B, ARID3C, ARID4A, ARID4B, ARID5A, ARID5B, ARNT, ARNT2, ARX, ASCL1, ASCL2, ASCL3, ASCL4, ASCL5, ATF1, ATF2, ATF3, ATF4, ATF5, ATF6, ATF6B, ATF7, ATF7-NPFF, ATMIN, ATOH1, ATOH7, ATOH8, BACH1, BACH2, BARHL1, BARHL2, BARX1, BARX2, BATF, BATF2, BATF3, BAZ2A, BAZ2B, BBX, BCL11A, BCL11B, BCL6, BCL6B, BCLAF1, BHLHA15, BHLHA9, BHLHE22, BHLHE23, BHLHE40, BHLHE41, BLZF1, BMAL1, BMAL2, BNC1, BNC2, BSX, CAMTA1, CAMTA2, CAPN15, CARF, CARHSP1, CASZ1, CBFB, CC2D1A, CCDC169-SOHLH2, CCDC88A, CDC5L, CDIP1, CDX1, CDX2, CDX4, CEBPA, CEBPB, CEBPD, CEBPE, CEBPG, CEBPZ, CENPA, CENPS, CENPT, CENPX, CIC, CIZ1, CLOCK, CNBP, CPEB1, CPHXL, CPHXL2, CREB1, CREB3, CREB3L1, CREB3L2, CREB3L3, CREB3L4, CREB5, CREBL2, CREBRF, CREBZF, CREM, CRX, CSDC2, CSDE1, CSRNP1, CSRNP2, CSRNP3, CTCF, CTCFL, CUX1, CUX2, DACH1, DACH2, DBP, DBX1, DBX2, DDIT3, DEAF1, DLX1, DLX2, DLX3, DLX4, DLX5, DLX6, DMBX1, DMRT1, DMRT2, DMRT3, DMRTA1, DMRTA2, DMRTB1, DMRTC1, DMRTC1B, DMRTC2, DMTF1, DNAJC1, DNAJC2, DPRX, DRGX, DUX4, DUXA, DUXB, E2F1, E2F2, E2F3, E2F4, E2F5, E2F6, E2F7, E2F8, E4F1, EBF1, EBF2, EBF3, EBF4, EGR1, EGR2, EGR3, EGR4, EHF, ELF1, ELF2, ELF3, ELF4, ELF5, ELK1, ELK3, ELK4, EMX1, EMX2, EN1, EN2, EOMES, EPAS1, ERF, ERFL, ERG, ESR1, ESR2, ESRRA, ESRRB, ESRRG, ESX1, ETS1, ETS2, ETV1, ETV2, ETV3, ETV3L, ETV4, ETV5, ETV6, ETV7, EVX1, EVX2, FAM170A, FERD3L, FEV, FEZF1, FEZF2, FIGLA, FIZ1, FLI1, FOS, FOSB, FOSL1, FOSL2, FOXA1, FOXA2, FOXA3, FOXB1, FOXB2, FOXC1, FOXC2, FOXD1, FOXD2, FOXD3, FOXD4, FOXD4L1, FOXD4L3, FOXD4L4, FOXD4L5, FOXD4L6, FOXE1, FOXE3, FOXF1, FOXF2, FOXG1, FOXH1, FOXI1, FOXI2, FOXI3, FOXJ1, FOXJ2, FOXJ3, FOXK1, FOXK2, FOXL1, FOXL2, FOXL3, FOXM1, FOXN1, FOXN2, FOXN3, FOXN4, FOXO1, FOXO3, FOXO4, FOXO6, FOXP1, FOXP2, FOXP3, FOXP4, FOXQ1, FOXR1, FOXR2, FOXS1, GABPA, GABPB1, GABPB2, GATA1, GATA2, GATA3, GATA4, GATA5, GATA6, GATAD1, GATAD2A, GATAD2B, GBX1, GBX2, GCFC2, GCM1, GCM2, GFI1, GFI1B, GLI1, GLI2, GLI3, GLI4, GLIS1, GLIS2, GLIS3, GLMP, GMEB1, GMEB2, GON4L, GPBP1, GPBP1L1, GRHL1, GRHL2, GRHL3, GSC, GSC2, GSX1, GSX2, GTF2I, GTF2IRD1, GTF2IRD2, GTF2IRD2B, GTF3A, GZF1, HAND1, HAND2, HBP1, HDX, HELT, HES1, HES2, HES3, HES4, HES5, HES6, HES7, HESX1, HEY1, HEY2, HEYL, HHEX, HIC1, HIC2, HIF1A, HIF3A, HINFP, HIVEP1, HIVEP2, HIVEP3, HLF, HLX, HMBOX1, HMG20A, HMG20B, HMGA1, HMGA2, HMGB1, HMGB2, HMGB3, HMGB4, HMGXB3, HMGXB4, HMX1, HMX2, HMX3, HNF1A, HNF1B, HNF4A, HNF4G, HOPX, HOXA1, HOXA10, HOXA11, HOXA13, HOXA2, HOXA3, HOXA4, HOXA5, HOXA6, HOXA7, HOXA9, HOXB1, HOXB13, HOXB2, HOXB3, HOXB4, HOXB5, HOXB6, HOXB7, HOXB8, HOXB9, HOXC10, HOXC11, HOXC12, HOXC13, HOXC4, HOXC5, HOXC6, HOXC8, HOXC9, HOXD1, HOXD10, HOXD11, HOXD12, HOXD13, HOXD3, HOXD4, HOXD8, HOXD9, HSF1, HSF2, HSF4, HSF5, HSFX1, HSFX2, HSFX3, HSFX4, HSFY1, HSFY2, ID1, ID2, ID3, ID4, IKZF1, IKZF2, IKZF3, IKZF4, IKZF5, INSM1, INSM2, IRF1, IRF2, IRF3, IRF4, IRF5, IRF6, IRF7, IRF8, IRF9, IRX1, IRX2, IRX3, IRX4, IRX5, IRX6, ISL1, ISL2, ISX, JARID2, JAZF1, JDP2, JUN, JUNB, JUND, KHSRP, KIAA1549, KLF1, KLF10, KLF11, KLF12, KLF13, KLF14, KLF15, KLF16, KLF17, KLF18, KLF2, KLF3, KLF4, KLF5, KLF6, KLF7, KLF8, KLF9, KMT2C, KRABD5, L3MBTL1, L3MBTL3, L3MBTL4, LBX1, LBX2, LCOR, LCORL, LEF1, LEUTX, LHX1, LHX2, LHX3, LHX4, LHX5, LHX6, LHX8, LHX9, LIN28A, LIN28B, LITAF, LITAFD, LMX1A, LMX1B, LOC728743, LRRFIP1, LRRFIP2, LTF, LYAR, LYL1, MAEL, MAF, MAF1, MAFA, MAFB, MAFF, MAFG, MAFK, MAX, MAZ, MBD1, MBD2, MBD3, MBD4, MECOM, MECP2, MEF2A, MEF2C, MEF2D, MEIOSIN, MEIS1, MEIS2, MEIS3, MEOX1, MEOX2, MESP1, MESP2, MGA, MIDEAS, MIER1, MIER3, MIS18BP1, MITF, MIXL1, MKX, MLLT10, MLX, MLXIP, MLXIPL, MNT, MNX1, MSC, MSGN1, MSX1, MSX2, MTA1, MTA2, MTA3, MTF1, MXD1, MXD3, MXD4, MXI1, MYB, MYBL1, MYBL2, MYC, MYCL, MYCN, MYEF2, MYF5, MYF6, MYNN, MYOD1, MYOG, MYRF, MYRFL, MYSM1, MYT1, MYT1L, MZF1, NANOG, NANOGNB, NANOGP8, NCOA1, NCOR1, NCOR2, NEUROD1, NEUROD2, NEUROD4, NEUROD6, NEUROG1, NEUROG2, NEUROG3, NFAT5, NFATC1, NFATC2, NFATC3, NFATC4, NFE2, NFE2L1, NFE2L2, NFE2L3, NFIA, NFIB, NFIC, NFIL3, NFIX, NFKB1, NFKB2, NFRKB, NFX1, NFXL1, NFYA, NFYB, NFYC, NHLH1, NHLH2, NKRF, NKX1-1, NKX1-2, NKX2-1, NKX2-2, NKX2-3, NKX2-4, NKX2-5, NKX2-6, NKX2-8, NKX3-1, NKX3-2, NKX6-1, NKX6-2, NKX6-3, NME2, NOBOX, NOTO, NPAS1, NPAS2, NPAS3, NPAS4, NR0B1, NR0B2, NR1D1, NR1D2, NR1H2, NR1H3, NR1H4, NR1I2, NR1I3, NR2C1, NR2C2, NR2E1, NR2E3, NR2F1, NR2F2, NR2F6, NR3C1, NR3C2, NR4A1, NR4A2, NR4A3, NR5A1, NR5A2, NR6A1, NRF1, NRL, NSD2, OLIG1, OLIG2, OLIG3, ONECUT1, ONECUT2, ONECUT3, OSR1, OSR2, OTP, OTX1, OTX2, OVOL1, OVOL2, OVOL3, PARP12, PATZ1, PAX1, PAX2, PAX3, PAX4, PAX5, PAX6, PAX7, PAX8, PAX9, PAXBP1, PBRM1, PBX1, PBX2, PBX3, PBX4, PDX1, PEG3, PGR, PHB1, PHOX2A, PHOX2B, PHTF1, PIAS1, PIAS2, PIAS3, PIAS4, PITX1, PITX2, PITX3, PKNOX1, PKNOX2, PLAG1, PLAGL1, PLAGL2, PLEK, PLSCR1, PMS1, POU1F1, POU2F1, POU2F2, POU2F3, POU3F1, POU3F2, POU3F3, POU3F4, POU4F1, POU4F2, POU4F3, POU5F1, POU5F1B, POU5F2, POU6F1, POU6F2, PPARA, PPARD, PPARG, PRDM1, PRDM10, PRDM11, PRDM12, PRDM13, PRDM14, PRDM15, PRDM16, PRDM2, PRDM4, PRDM5, PRDM6, PRDM8, PRDM9, PREB, PROP1, PROX1, PROX2, PRRX1, PRRX2, PTF1A, PURA, PURB, PURG, RAG1, RARA, RARB, RARG, RAX, RAX2, RBAK, RBCK1, RBPJ, RBPJL, RCOR1, RCOR2, RCOR3, REL, RELA, RELB, REPIN1, RERE, REST, RFX1, RFX2, RFX3, RFX4, RFX5, RFX6, RFX7, RFX8, RFXANK, RHOXF1, RHOXF2, RHOXF2B, RLF, RORA, RORB, RORC, RREB1, RUNX1, RUNX2, RUNX3, RXRA, RXRB, RXRG, SALL1, SALL2, SALL3, SALL4, SAMD11, SATB1, SATB2, SCRT1, SCRT2, SCX, SEBOX, SETBP1, SETDB1, SETDB2, SFPQ, SHOX, SHOX2, SIM1, SIM2, SIX1, SIX2, SIX3, SIX4, SIX5, SIX6, SLC2A4RG, SMAD1, SMAD2, SMAD3, SMAD4, SMAD5, SMAD6, SMAD7, SMAD9, SMARCA1, SMARCAL1, SMARCC1, SMARCC2, SMARCE1, SNAI1, SNAI2, SNAI3, SNAPC4, SOHLH1, SOHLH2, SON, SOX1, SOX10, SOX11, SOX12, SOX13, SOX14, SOX15, SOX17, SOX18, SOX2, SOX21, SOX3, SOX30, SOX4, SOX5, SOX6, SOX7, SOX8, SOX9, SP1, SP100, SP110, SP140, SP140L, SP2, SP3, SP4, SP5, SP6, SP7, SP8, SP9, SPDEF, SPI1, SPIB, SPIC, SPZ1, SREBF1, SREBF2, SRF, SRY, SSRP1, ST18, STAT1, STAT2, STAT3, STAT4, STAT5A, STAT5B, STAT6, SUB1, TADA2A, TADA2B, TAL1, TAL2, TAX1BP1, TBR1, TBX1, TBX10, TBX15, TBX18, TBX19, TBX2, TBX20, TBX21, TBX22, TBX3, TBX4, TBX5, TBX6, TBXT, TCF12, TCF15, TCF19, TCF21, TCF23, TCF24, TCF25, TCF3, TCF4, TCF7, TCF7L1, TCF7L2, TCFL5, TEAD1, TEAD2, TEAD3, TEAD4, TEF, TERB1, TERF1, TERF2, TET2, TFAM, TFAP2A, TFAP2B, TFAP2C, TFAP2D, TFAP2E, TFAP4, TFB1M, TFCP2, TFCP2L1, TFDP1, TFDP2, TFDP3, TFE3, TFEB, TFEC, TGIF1, TGIF2, TGIF2LX, TGIF2LY, THAP1, THAP10, THAP11, THAP12, THAP2, THAP3, THAP4, THAP5, THAP6, THAP7, THAP8, THAP9, THRA, THRB, THYN1, TLX1, TLX2, TLX3, TMF1, TOX, TOX2, TOX3, TOX4, TP53, TP63, TP73, TPRX1, TRERF1, TRPS1, TSC22D1, TSC22D2, TSC22D3, TSC22D4, TSHZ1, TSHZ2, TSHZ3, TTF1, TUB, TULP1, TULP2, TULP3, TULP4, TWIST1, TWIST2, UBP1, UBTF, UBTFL1, UNCX, USF1, USF2, USF3, VAX1, VAX2, VDR, VENTX, VEZF1, VSX1, VSX2, WDHD1, WIZ, WT1, XBP1, XPA, YBX1, YBX2, YBX3, YEATS4, YY1, YY2, ZBED1, ZBED2, ZBED3, ZBED4, ZBED5, ZBED6, ZBTB1, ZBTB10, ZBTB11, ZBTB12, ZBTB14, ZBTB16, ZBTB17, ZBTB18, ZBTB2, ZBTB20, ZBTB21, ZBTB22, ZBTB24, ZBTB25, ZBTB26, ZBTB3, ZBTB32, ZBTB33, ZBTB34, ZBTB35, ZBTB37, ZBTB38, ZBTB39, ZBTB4, ZBTB40, ZBTB41, ZBTB42, ZBTB43, ZBTB44, ZBTB45, ZBTB46, ZBTB47, ZBTB48, ZBTB49, ZBTB5, ZBTB6, ZBTB7A, ZBTB7B, ZBTB7C, ZBTB8A, ZBTB8B, ZEB1, ZEB2, ZFAT, ZFHX2, ZFHX3, ZFHX4, ZFP1, ZFP14, ZFP2, ZFP28, ZFP3, ZFP30, ZFP36L1, ZFP36L2, ZFP37, ZFP41, ZFP42, ZFP57, ZFP62, ZFP64, ZFP69, ZFP69B, ZFP82, ZFP90, ZFP91, ZFP92, ZFPM1, ZFPM2, ZFTA, ZFX, ZFY, ZGLP1, ZGPAT, ZHX1, ZHX2, ZHX3, ZIC1, ZIC2, ZIC3, ZIC4, ZIC5, ZIK1, ZIM2, ZIM3, ZKSCAN1, ZKSCAN2, ZKSCAN3, ZKSCAN4, ZKSCAN5, ZKSCAN7, ZKSCAN8, ZMIZ1, ZMIZ2, ZNF10, ZNF100, ZNF101, ZNF107, ZNF112, ZNF114, ZNF12, ZNF121, ZNF124, ZNF132, ZNF133, ZNF134, ZNF135, ZNF136, ZNF138, ZNF14, ZNF140, ZNF141, ZNF142, ZNF143, ZNF146, ZNF148, ZNF154, ZNF155, ZNF157, ZNF16, ZNF160, ZNF165, ZNF169, ZNF17, ZNF174, ZNF175, ZNF177, ZNF18, ZNF180, ZNF181, ZNF182, ZNF184, ZNF189, ZNF19, ZNF195, ZNF197, ZNF2, ZNF20, ZNF200, ZNF202, ZNF205, ZNF207, ZNF208, ZNF211, ZNF212, ZNF213, ZNF214, ZNF215, ZNF217, ZNF219, ZNF22, ZNF221, ZNF222, ZNF223, ZNF224, ZNF225, ZNF226, ZNF227, ZNF229, ZNF23, ZNF230, ZNF232, ZNF233, ZNF234, ZNF235, ZNF236, ZNF239, ZNF24, ZNF248, ZNF25, ZNF250, ZNF251, ZNF253, ZNF254, ZNF256, ZNF257, ZNF26, ZNF260, ZNF263, ZNF264, ZNF266, ZNF267, ZNF268, ZNF273, ZNF274, ZNF275, ZNF276, ZNF277, ZNF28, ZNF280A, ZNF280B, ZNF280C, ZNF280D, ZNF281, ZNF282, ZNF283, ZNF284, ZNF285, ZNF286A, ZNF287, ZNF292, ZNF296, ZNF3, ZNF30, ZNF300, ZNF302, ZNF304, ZNF311, ZNF316, ZNF317, ZNF318, ZNF319, ZNF32, ZNF320, ZNF322, ZNF324, ZNF324B, ZNF326, ZNF329, ZNF331, ZNF333, ZNF334, ZNF335, ZNF337, ZNF33A, ZNF33B, ZNF34, ZNF341, ZNF343, ZNF345, ZNF347, ZNF35, ZNF350, ZNF354A, ZNF354B, ZNF354C, ZNF358, ZNF362, ZNF366, ZNF367, ZNF37A, ZNF382, ZNF383, ZNF384, ZNF385A, ZNF385B, ZNF391, ZNF394, ZNF395, ZNF396, ZNF397, ZNF398, ZNF404, ZNF407, ZNF408, ZNF41, ZNF410, ZNF414, ZNF415, ZNF416, ZNF417, ZNF418, ZNF419, ZNF420, ZNF423, ZNF425, ZNF426, ZNF429, ZNF43, ZNF430, ZNF431, ZNF432, ZNF433, ZNF436, ZNF438, ZNF439, ZNF44, ZNF440, ZNF441, ZNF442, ZNF443, ZNF444, ZNF445, ZNF446, ZNF449, ZNF45, ZNF454, ZNF460, ZNF461, ZNF462, ZNF467, ZNF468, ZNF469, ZNF470, ZNF471, ZNF473, ZNF479, ZNF48, ZNF480, ZNF483, ZNF484, ZNF485, ZNF486, ZNF487, ZNF488, ZNF490, ZNF491, ZNF492, ZNF493, ZNF496, ZNF497, ZNF500, ZNF501, ZNF502, ZNF503, ZNF506, ZNF507, ZNF510, ZNF511, ZNF512, ZNF512B, ZNF513, ZNF514, ZNF516, ZNF517, ZNF518A, ZNF518B, ZNF519, ZNF521, ZNF524, ZNF525, ZNF526, ZNF527, ZNF528, ZNF529, ZNF530, ZNF532, ZNF534, ZNF536, ZNF540, ZNF541, ZNF543, ZNF544, ZNF546, ZNF547, ZNF548, ZNF549, ZNF550, ZNF551, ZNF552, ZNF554, ZNF555, ZNF556, ZNF557, ZNF558, ZNF559, ZNF559-ZNF177, ZNF560, ZNF561, ZNF562, ZNF563, ZNF564, ZNF565, ZNF566, ZNF567, ZNF568, ZNF569, ZNF57, ZNF570, ZNF571, ZNF572, ZNF573, ZNF574, ZNF575, ZNF576, ZNF577, ZNF578, ZNF579, ZNF580, ZNF581, ZNF582, ZNF583, ZNF584, ZNF585A, ZNF585B, ZNF586, ZNF587, ZNF587B, ZNF589, ZNF592, ZNF594, ZNF595, ZNF596, ZNF597, ZNF599, ZNF600, ZNF605, ZNF606, ZNF607, ZNF608, ZNF609, ZNF610, ZNF611, ZNF613, ZNF614, ZNF615, ZNF616, ZNF618, ZNF619, ZNF620, ZNF621, ZNF622, ZNF623, ZNF624, ZNF625, ZNF626, ZNF627, ZNF628, ZNF629, ZNF630, ZNF639, ZNF641, ZNF644, ZNF646, ZNF648, ZNF649, ZNF652, ZNF653, ZNF654, ZNF655, ZNF658, ZNF66, ZNF660, ZNF662, ZNF664, ZNF665, ZNF667, ZNF668, ZNF669, ZNF670, ZNF671, ZNF672, ZNF674, ZNF675, ZNF676, ZNF677, ZNF678, ZNF679, ZNF680, ZNF681, ZNF682, ZNF683, ZNF684, ZNF687, ZNF688, ZNF689, ZNF69, ZNF691, ZNF692, ZNF695, ZNF696, ZNF697, ZNF699, ZNF7, ZNF70, ZNF700, ZNF701, ZNF704, ZNF705A, ZNF705B, ZNF705D, ZNF705G, ZNF706, ZNF707, ZNF708, ZNF709, ZNF71, ZNF710, ZNF711, ZNF713, ZNF714, ZNF716, ZNF717, ZNF718, ZNF721, ZNF722, ZNF723, ZNF724, ZNF726, ZNF727, ZNF728, ZNF729, ZNF730, ZNF732, ZNF735, ZNF736, ZNF737, ZNF74, ZNF740, ZNF746, ZNF747, ZNF749, ZNF750, ZNF75A, ZNF75D, ZNF76, ZNF761, ZNF763, ZNF764, ZNF765, ZNF766, ZNF768, ZNF77, ZNF770, ZNF771, ZNF772, ZNF773, ZNF774, ZNF775, ZNF776, ZNF777, ZNF778, ZNF780A, ZNF780B, ZNF782, ZNF783, ZNF784, ZNF785, ZNF786, ZNF787, ZNF789, ZNF79, ZNF790, ZNF791, ZNF792, ZNF793, ZNF799, ZNF8, ZNF80, ZNF800, ZNF805, ZNF808, ZNF81, ZNF813, ZNF814, ZNF816, ZNF821, ZNF823, ZNF827, ZNF829, ZNF83, ZNF831, ZNF835, ZNF836, ZNF837, ZNF84, ZNF841, ZNF844, ZNF845, ZNF846, ZNF85, ZNF850, ZNF852, ZNF853, ZNF860, ZNF865, ZNF875, ZNF878, ZNF879, ZNF880, ZNF888, ZNF891, ZNF892, ZNF90, ZNF91, ZNF92, ZNF93, ZNF98, ZNF99, ZNFX1, ZSCAN1, ZSCAN10, ZSCAN12, ZSCAN16, ZSCAN18, ZSCAN2, ZSCAN20, ZSCAN21, ZSCAN22, ZSCAN23, ZSCAN25, ZSCAN26, ZSCAN29, ZSCAN30, ZSCAN31, ZSCAN32, ZSCAN4, ZSCAN5A, ZSCAN5B, ZSCAN5C, ZSCAN9, ZXDA, ZXDB, ZXDC, ZZZ3
Column: pone.0291531.s004.xlsx-S2_Table-Unnamed_2

Paper: PMC11207133 (part 2 of 2)
